Source: Rummagene, which extracts columns of genes from supplementary tables. Genes are given as human symbols even where the study used another organism, and not in the table's order.

Genes (34): ABCC4, ABHD5, ACKR3, AHR, AHSG, AP3B2, AVPR1A, CD4, CNN1, COL3A1, COL4A6, CPEB1, CYP2C18, DDC, DHRS3, EDNRB, ESPN, FGA, GHR, GSTM1, HELZ, HLA-DRB1, IGFBP3, MAOA, MAP2K6, MEP1B, NKIRAS1, POSTN, RGS2, S100A10, SLC22A7, SLC27A6, SNAI2, SOD3
Column: ajas-29-10-1371.nxml--Target_gene
Caption: 36 differentially-expressed genes in liver (Chen et al., 2011) containing putative miRNAs target sites (**Table 8**)  Differentially expressed genes and their potential miRNA expression in liver; up and down- regulations were based on contrast of low RFI1AVPR1ACNN1CXCR7EDNRBFGAGHRIGFBP3NKIRAS1RGS2AHRCD4GSTM1S100A10HELZHLA-DRB1POSTNAP3B2ESPNMAOACPEB1AHSGCOL3A1CYP2C18MEP1BSLC27A6ABCC4ABHD5COL4A6MAP2K6SNAI2DDCDHRS3SLC22A7SOD3

Paper: PMC5003961
